Paper: PMC4619840
Source: Rummagene, which extracts columns of genes from supplementary tables. Genes are given as human symbols even where the study used another organism, and not in the table's order.

Column: BMRI2015-429253.nxml--Gene_symbol
Caption: p of less than 0.05 were selected and assembled for a gene expression profile (**Table 1**)  The differential expression affected by pLG72 overexpression in U87 cellsC5orf60ADALSCUBE2CYP26A1PAFAH1B2CHRNA6KLK3EFNB1HIPK3NR2C1SCN1BPSMA1TMEM216PLA2G5KANSL3TRIM40SAGFAM5CPCK1NPHS2
Genes (19): CCNP, DAOA, FOXR2, GALNT3, HNRNPCL1, MAF, MAP4K4, MIEN1, MIX23, NTRK2, OTOG, PANX2, RTN1, SMOC2, TM4SF18, TOMM20L, WBP1, ZNF618, ZPLD1

Column: BMRI2015-429253.nxml--Gene_symbol_1
Genes (21): ACVR2B, ADAM9, ALDH7A1, ARL8A, C20orf202, CADPS2, CLCN2, CYP1A2, EDNRA, HAAO, HSPA1B, IGSF9, MAML2, MIA2, MTX3, MXRA5, NDST4, SLC33A2, TBC1D8B, TNFSF4, UPP1

Column: BMRI2015-429253.nxml--Gene_symbol_2
Genes (19): BRINP3, CHRNA6, CYP26A1, EFNB1, HIPK3, KANSL3, KLK3, MAPDA, NPHS2, NR2C1, PAFAH1B2, PCK1, PLA2G5, PSMA1, SAG, SCN1B, SCUBE2, TMEM216, TRIM40
